Paper: PMC13752259 (part 8 of 8)
Gene lists read by software from the paper's tables and supplementary files (Rummagene). Names were converted to human gene symbols, whatever the organism studied; row order is not kept.

Column: 41467_2026_75751_MOESM12_ESM.xlsx-Fig_2_e_and_f-Unnamed_15
Genes (759): AASS, ABCE1, ABRACL, ACACA, ACLY, ADAMTS6, ADGRB2, ADGRV1, ADNP, AFDN, AFF3, AK5, AKAP5, AKAP7, AMPH, ANK2, ANKRD11, ANKRD33B, ANKRD44, ANKRD45, ANP32A, AP2S1, APBB1, APH1B, AREL1, ARF3, ARF5, ARHGAP20, ARHGAP44, ARHGEF2, ARHGEF4, ARID1B, ARID3B, ARL4D, ARL6IP5, ARNT2, ASH1L, ASTN2, ASXL3, ATP1A1, ATP1B1, ATP2B2, ATP2C2, ATP5F1E, ATP8A1, ATXN1, AUTS2, B3GAT1, B3GNT2, BACE2, BACH2, BATF3, BCAS4, BCL11A, BCL11B, BID, BRINP1, BRINP3, BRSK2, BZW2, C8orf34, CA9, CACNB4, CADM2, CADM4, CADPS, CADPS2, CAMK2G, CAMK2N2, CAMKV, CAMTA2, CAPN1, CAPRIN1, CAPZA2, CARHSP1, CARMIL1, CASD1, CASZ1, CBLN1, CCDC102B, CCDC107, CCDC169, CCDC71L, CCDC92, CD83, CD99, CDC40, CDC42EP4, CDH13, CDH7, CDK19, CDKL5, CDKN2D, CDON, CELF1, CELF4, CEMIP2, CEP63, CFLAR, CHCHD2, CHD2, CHD5, CHD8, CHGA, CHMP3, CHRDL1, CHST1, CHST10, CHST11, CIDEA, CKB, CLDN6, CLTCL1, CNIH1, CNKSR2, CNOT3, CNTFR, CNTN1, CNTNAP4, CNTNAP5, COG1, COL25A1, COL26A1, COL4A2, COL6A2, COL9A3, COMMD2, CORO1B, CORO2B, COX20, CPLX2, CPNE5, CPNE7, CPSF7, CRHR2, CRIM1, CRYM, CSNK2A1, CSRNP3, CSRP2, CTCF, CTNNB1, CTNND2, CTXN1, CUL3, CX3CL1, CYC1, CYRIA, DAB1, DAP, DBN1, DCC, DCHS1, DDAH2, DEAF1, DENND11, DIRAS1, DIXDC1, DLG4, DLGAP2, DMD, DMPK, DMWD, DNAJA4, DNAJB5, DNASE1, DNM3, DNMT3A, DOC2B, DOK5, DOK6, DOP1B, DPF3, DPH6, DPP7, DPYD, DPYSL2, DPYSL4, DRC4, DSEL, DUSP4, DYNC1H1, DYNC1I1, DYNLL1, DYRK1A, EAF2, EBF3, ECI2, EEF1A2, EFCAB13, EFNA5, EHBP1, EHMT1, EIF4E, EIF4EBP2, ELMOD1, ELMOD2, EMID1, EML1, EMX1, ENAH, ENC1, EPB41L3, EPB41L4A, EPHA5, EPHA6, EPHA7, EPHB1, EPN2, EPOR, EPPK1, ETNK2, ETV5, EZR, FAABTP, FAM110B, FAM131B, FAM3C, FANCL, FASN, FAT3, FBXL17, FEZF2, FGF18, FKBP8, FLRT1, FOCAD, FOXO6, FOXP1, FREM1, FUBP3, FZD7, G3BP1, GABRA1, GABRA5, GABRB2, GABRB3, GABRG1, GADD45G, GALNT13, GALNT2, GANC, GAREM1, GAREM2, GDA, GDPD5, GGH, GIGYF1, GIPC1, GJC1, GLCE, GLUL, GMPR2, GNAI1, GNB1, GNG12, GNG3, GNG4, GNPAT, GP1BB, GPD1L, GPM6A, GPR12, GPX4, GREM2, GRIA2, GRIK2, GRIK3, GRIN2A, GRIN2B, GRIP2, GRK3, GRM5, GRM7, GTF2H5, HDAC2, HDAC9, HHIPL1, HK2, HNRNPD, HNRNPUL2, HOMER2, HPS4, HS3ST4, HS6ST1, HSPA12A, HYCC1, IDH1, IDI1, IER5, IFNGR2, IGF2BP2, IGFBP5, IGFBPL1, IGSF21, IGSF3, ILDR2, IMPA2, INF2, IRF2BPL, ITGAV, ITGB4, ITM2A, ITSN1, IVNS1ABP, KAZN, KCNA4, KCNB1, KCNF1, KCNH2, KCNH5, KCNIP1, KCNJ4, KCNJ9, KCNMB4, KCNN2, KCNQ3, KCNV1, KCTD12, KDM5B, KDM6B, KHDRBS2, KIAA0319, KIF5C, KIFAP3, KIRREL3, KIT, KLHL1, KLHL32, KLHL35, KLHL5, KMT2A, KMT5B, LDAF1, LDB1, LDB2, LEMD1, LEPR, LGALSL, LHFPL2, LIMCH1, LIMK1, LMAN1, LMO7, LNPK, LPL, LRATD1, LRATD2, LRRC37B, LRRC3B, LRRC4, LRRC4C, LSAMP, LZTS1, MACROD2, MACROH2A2, MAP1A, MARK2, MBD5, MBD6, MDGA1, MDM4, MED13, MED13L, MEF2C, MEIS2, MEST, METRNL, MFAP2, MGLL, MGST1, MIB1, MID1, MIDN, MKX, MLIP, MLLT3, MMAB, MPPED2, MSL2, MSRA, MTMR1, MTMR10, MXRA7, MYCN, MYO5B, MYO6, MYT1, MYT1L, N4BP3, NAA15, NAB1, NABP2, NAV1, NAV2, NBL1, NCAN, NCAPG, NCK2, NDP, NECAB2, NELL1, NELL2, NETO2, NEURL1B, NEUROD2, NEUROD6, NF1, NFIA, NFIB, NFIX, NICOL1, NIPSNAP1, NIPSNAP2, NKAIN1, NKAIN2, NKD2, NLGN1, NMNAT3, NNAT, NPAS3, NPEPPS, NR1D1, NR2F1, NR2F2, NR4A2, NRCAM, NREP, NRG1, NRGN, NRP2, NRSN1, NRXN3, NSMF, NT5C2, NT5DC1, NT5DC2, NTM, NTNG2, NTPCR, NUAK1, NUBPL, NUDT1, NUMB, NUP155, NXPH3, NXPH4, NYAP2, OCA2, OLFM1, OLFM2, OPCML, OSBPL6, OXSM, P4HA2, PAK5, PAPOLG, PARVB, PAX5, PBX1, PCDH10, PCDH17, PCDH9, PCDHA2, PCDHA3, PCP4, PCSK2, PDE1A, PDE4D, PDHA1, PDZD2, PDZRN3, PELI2, PGAP6, PHACTR1, PHACTR3, PHF12, PHF21A, PHF24, PHF3, PICALM, PIK3C2B, PIK3R1, PITPNC1, PLCB1, PLCL1, PLCL2, PLPPR3, PLXDC2, PLXNA2, PLXNA4, PLXNB1, PLXNC1, PMEPA1, PNCK, PNPO, POGZ, POLD2, POU3F2, POU3F3, PPEF1, PPM1E, PPM1L, PPP1R14A, PPP1R15B, PPP1R1B, PPP2R1B, PPP2R2B, PPP2R5D, PRELID3A, PREX2, PRKACB, PRKAG2, PRKAR2B, PRKCB, PRKG2, PRMT1, PRPSAP2, PRR14L, PRRT2, PRXL2A, PSD3, PSMD11, PSMD6, PTEN, PTGFRN, PTGS2, PTK7, PTPRG, PTPRT, PTPRZ1, QRICH1, RAB2B, RAD51AP2, RAI1, RAI14, RALYL, RAP2A, RASGEF1B, RASGRP2, RBFOX1, RBFOX3, RBPJ, RCAN1, REC8, RFX3, RGMA, RIPOR2, RNF141, RNF182, RNF44, ROBO1, ROBO2, RORB, RTN4RL2, RTTN, RUNX1T1, S100PBP, SAT1, SATB1, SATB2, SCAMP1, SCARB1, SCARB2, SCD5, SCG2, SCN2A, SCN9A, SCRN1, SCRN2, SCRT1, SCRT2, SDCBP, SEC23A, SEH1L, SEL1L3, SEMA3A, SEMA3C, SEMA4G, SEMA7A, SERPINI1, SETD1A, SETD5, SEZ6, SGCB, SGSM2, SHANK2, SHANK3, SHISA2, SHISA6, SHISAL1, SHTN1, SIGIRR, SKI, SLA, SLC12A7, SLC17A7, SLC1A6, SLC24A2, SLC35F1, SLC35F2, SLC44A1, SLC4A8, SLC6A1, SLC8A2, SLITRK4, SLITRK5, SMAP1, SMARCC2, SMARCD3, SMS, SNAP25, SNRPE, SOCS6, SOHLH2, SORCS1, SORL1, SOX4, SOX5, SPCS1, SPHK1, SPHKAP, SPMIP5, SPOCK1, SPRY2, SQLE, SRGAP1, SRI, SRPRA, SRR, SSBP2, SSBP3, SSTR2, SSX2IP, ST18, ST3GAL1, ST6GALNAC3, ST8SIA1, STK17A, STMP1, STON2, STT3B, STX6, STX7, STXBP1, STXBP3, SULF1, SULF2, SUSD1, SUSD4, SYNCRIP, SYNE2, SYNGAP1, SYT1, SYT16, SYT6, TAFA5, TANC2, TAOK1, TBC1D16, TBC1D5, TBCEL, TBL1XR1, TBR1, TCAIM, TCEAL5, TCF20, TCF4, TCF7L2, TCTA, TENM3, TERF2, TGFBR1, THSD7A, THY1, TLE1, TLE3, TLE4, TLK2, TLN2, TM9SF4, TMEFF1, TMEFF2, TMEM106B, TMEM150C, TMEM163, TMEM178A, TMEM74, TMEM74B, TMEM87B, TMEM9, TMPRSS13, TNFSF9, TNIK, TNNI3, TNPO2, TNPO3, TOX, TOX2, TP53I11, TRAF7, TRDMT1, TRIB2, TRIM2, TRIM24, TRIM36, TRIM9, TRIP12, TRIQK, TRMT9B, TRPM3, TSC1, TSHZ1, TSPAN5, TSPYL5, TTC9B, TTR, UBE2QL1, UBR1, UCHL1, UNC5C, USP6NL, VARS1, VAT1L, VCAN, VEZF1, VSNL1, VSTM2L, VWA5A, WAC, WASF1, WDFY3, WIPF3, XPR1, YPEL5, YWHAQ, ZBTB18, ZBTB21, ZBTB8B, ZFHX3, ZFPM2, ZMYND8, ZNF132, ZNF229, ZNF248, ZNF285, ZNF300, ZNF333, ZNF350, ZNF354C, ZNF467, ZNF483, ZNF558, ZNF610, ZNF69, ZNF703, ZNF736, ZNF83, ZNF835
